Source: Rummagene, which extracts columns of genes from supplementary tables. Genes are given as human symbols even where the study used another organism, and not in the table's order.

Genes (247): ABCA6 ABCC1 ABHD15 ACAN ADAMTS1 ADAMTS10 ADAMTS17 ADAMTS3 ADAMTS5 ADAMTS8 ADAMTSL4 ADCY9 ADH1B AGAP1 AKAP6 AKR1C2 AKT1 AMOTL1 ANAPC4 ANAPC5 ANGPTL4 ANKS3 ANTXR1 ARHGEF28 ARHGEF40 ARRDC2 ARRDC4 ATAD5 AXIN2 B4GALNT3 BCL6 BMP3 BMP6 CCDC50 CCDC6 CCND3 CCPG1 CDK6 CDKN1B CELSR2 CEP120 CERK CHPF2 CHSY1 CIAO3 CNOT4 COL16A1 COL6A2 COL6A3 COLGALT2 CPS1 CPT1A CRIM1 CRISPLD2 CXXC1 CYFIP1 CYTL1 DAP DICER1 DIS3L2 DISP1 DKK1 DLC1 DLG5 DNAH17 DOT1L DPEP1 DUSP16 E2F7 ECE2 EIF4E ENPP2 ESR1 EZH2 FANCD2 FBLN1 FBN2 FBXL14 FBXL19 FFAR4 FGFR3 FGFR4 FGFRL1 FHOD3 FIBIN FKBP5 FLNB FMN1 FN1 FNDC3B FOXK2 FOXM1 FRZB FZD5 GCKR GDF5 GHSR GLT8D2 GPR151 GPR78 GRK6 GTF2B H1-10 HDHD5 HGFAC HHIP HIVEP2 HMGA2 HNF1A IGF1 IGF1R IGF2BP1 IGF2BP3 IL11 IL11RA INO80 INSR ITPK1 JADE2 KANK2 KCNQ1 KDM6B KIAA1614 KLF10 KLLN KSR2 LECT2 LMF1 LPP LRP1 LRP5 LRRC8C LRRK1 LTBP4 MATN3 MMP14 MRC2 MTMR11 MUC16 NAV2 NCOR2 NFATC4 NFKBIA NOX4 NSD1 NSD2 NUB1 PAM PATJ PCSK6 PCSK9 PDE11A PDE3A PDLIM2 PHC3 PHF14 PIEZO1 PIK3R1 PIP4K2B PITRM1 PKD1 PKD1L2 PLAG1 PLEKHH2 PLVAP PMCH PML PPARA PRIM1 PTCH1 PTH1R PTPN13 PXDN QSOX2 RAB21 RALGPS1 RANBP3 RAPGEF3 RFT1 RLF ROR2 RPL5 RREB1 SCAF1 SCARF2 SCMH1 SERPINA1 SHANK2 SIM2 SIX6 SLC1A5 SLC22A3 SLC39A8 SLC8A3 SMAD3 SMG7 SNED1 SNU13 SNX29 SNX8 SOX5 SPRING1 SRRM2 ST3GAL4 SUCLG2 SUZ12 SYNE1 SYT3 TBC1D16 TBX15 TBX3 TET1 TET2 TGFB2 TGFB3 THBS3 TMEM131L TMEM176B TNPO1 TNRC6A TOMM40 TP53 TPCN2 TRIM40 TRIM41 TTN TULP4 TUT7 TXLNA UBE2Q1 UBTD2 UGGT2 WFS1 WNT10B WWC2 ZBTB49 ZC3H4 ZC3HC1 ZFAT ZFHX4 ZHX2 ZHX3 ZNF423 ZNF471 ZNF484 ZNF516 ZNF628
Column: 41467_2021_27258_MOESM4_ESM.xlsx-Supplementary_Data_6-Unnamed_1
Caption: We derive a model that we call BayesRR-RC in Supplementary Note **1**  Supplementary Data 1-10

Genes (1377): ABCA13 ABCB1 ABCC1 ABCC4 ABCC6 ABHD17C ABLIM1 ABLIM2 ABR ABTB2 ABTB3 ACACA ACAN ACOXL ADAM12 ADAMTS10 ADAMTS12 ADAMTS16 ADAMTS17 ADAMTS19 ADAMTS2 ADAMTS3 ADAMTS6 ADAMTSL1 ADAMTSL3 ADARB1 ADARB2 ADCY2 ADCY5 ADCY8 ADCY9 ADD2 ADGRB3 ADGRD1 ADGRG6 ADGRL2 ADGRL3 ADGRL4 ADGRV1 ADK AFAP1 AFAP1L1 AFAP1L2 AFF3 AFG2A AGAP1 AGBL1 AGBL4 AGMO AGRN AGTPBP1 AIG1 AJAP1 AK3 AK5 AKAIN1 AKAP13 AKAP6 AKT3 ALCAM ALK ALPK1 AMPH ANAPC10 ANGPT1 ANGPT2 ANK1 ANK2 ANK3 ANKFN1 ANKH ANKRD44 ANKS1A ANKS1B ANO1 ANO2 ANO3 ANO4 ANTXR1 ANTXR2 AOAH AOC1 AOPEP AP3B1 APBB2 APP AQP1 ARAP2 ARB2A ARHGAP15 ARHGAP18 ARHGAP22 ARHGAP24 ARHGAP26 ARHGAP32 ARHGAP42 ARHGAP44 ARHGEF10 ARHGEF12 ARHGEF28 ARHGEF3 ARHGEF7 ARID1B ARID5B ARL15 ARSB ARSG ARSJ ASAP1 ASCC3 ASIC2 ASTN1 ASTN2 ASXL2 ASXL3 ATP10A ATP10B ATP2B2 ATP8A1 ATP8A2 ATP8B4 ATP9A ATP9B ATRNL1 ATXN1 ATXN10 ATXN7L1 AUTS2 AXDND1 AXIN1 AXIN2 B4GALNT3 BABAM2 BACH2 BAHCC1 BAIAP2 BANK1 BANP BARX2 BAZ2B BBS9 BBX BCAS3 BCKDHB BCL11A BCL11B BCL2 BCL2L14 BCL9 BEND5 BICC1 BICD1 BMP1 BMP6 BMPR1B BNC2 BPTF BRINP1 BRINP3 BRWD1 BTBD9 C10orf90 C12orf42 C1QTNF8 C8orf34 CA10 CAB39L CABLES1 CACNA1A CACNA1C CACNA1D CACNA1E CACNA2D1 CACNA2D3 CACNA2D4 CACNB2 CACNG2 CACNG4 CADM1 CADM2 CADPS CADPS2 CALCR CALN1 CAMK1D CAMK2D CAMKMT CAMSAP1 CAMTA1 CAP2 CARMIL1 CASZ1 CATSPERB CBLB CCBE1 CCDC102B CCDC148 CCDC171 CCDC178 CCDC57 CCDC7 CCDC85A CCDC91 CCND1 CCND2 CCND3 CCSER1 CD2AP CDC42BPA CDCA2 CDH12 CDH13 CDH18 CDH22 CDH23 CDH4 CDH7 CDH8 CDHR3 CDK14 CDK6 CDKAL1 CDYL CELF2 CELF4 CELSR1 CEP112 CEP120 CEP128 CERS6 CETP CFAP299 CFAP61 CGNL1 CHCHD3 CHD2 CHD7 CHD8 CHD9 CHL1 CHN2 CHODL CHRM3 CHST11 CHST9 CLDN11 CLNK CLSTN2 CMIP CMKLR1 CNBD1 CNOT4 CNTLN CNTN1 CNTN3 CNTN4 CNTN5 CNTN6 CNTNAP2 CNTNAP4 CNTNAP5 COG6 COL11A1 COL14A1 COL15A1 COL16A1 COL19A1 COL21A1 COL22A1 COL23A1 COL24A1 COL25A1 COL26A1 COL27A1 COL4A1 COL4A2 COL5A1 COL8A1 COLEC12 COLGALT2 COMMD10 CPA6 CPAMD8 CPED1 CPNE4 CPNE8 CPQ CPS1 CPXM2 CPZ CRACD CRADD CREB3L2 CREB5 CRHR1 CRIM1 CRISPLD2 CRTAC1 CRTC1 CSGALNACT1 CSMD1 CSMD2 CSMD3 CSNK1E CTBP2 CTDSPL CTIF CTNNA2 CTNNA3 CTNND2 CUBN CUEDC1 CUX1 CWC27 DAB1 DAB2IP DACH1 DCC DCDC2 DCHS2 DCLK1 DDAH1 DDC DDR2 DDX10 DDX47 DENND1A DEPTOR DGKB DGKH DGKI DGLUCY DHX15 DIAPH3 DIPK1A DIS3L2 DISC1 DISP1 DKK2 DLC1 DLG1 DLG2 DLGAP1 DNAH11 DNAH14 DNAH3 DNAH5 DNAH8 DNAH9 DNAJB4 DNER DNM3 DNMT3A DOCK1 DOCK2 DOCK3 DOCK4 DOCK8 DOCK9 DOK6 DPF3 DPP10 DPP6 DPYD DPYSL2 DRC11 DSCAM DSCAML1 DST DTNA DTNB DYM DYNC1I1 DYNC2H1 DYSF E2F7 EBF1 EBF2 ECE1 ECRG4 EDIL3 EED EFCAB6 EFEMP1 EFNA5 EFNB2 EIF4G3 ELMO1 ELP3 EML1 ENOX1 ENPP2 ENTREP2 EPB41L2 EPB41L3 EPB41L4A EPDR1 EPHA4 EPHA5 EPHA6 EPHA7 EPHB1 EPHB2 ERBB4 ERC1 ERC2 ERG ERGIC1 ESR1 ESRRG ETS1 ETV1 ETV6 EVA1C EVI5 EXOC4 EXOC6 EXOC6B EXT1 EYA1 EYA2 EYA4 EYS EZH1 FAF1 FAM107B FAM135B FAM13A FAM174B FAM20A FAM53B FARP1 FARS2 FAT3 FBN1 FBN2 FBXL17 FBXL7 FER FGF1 FGF12 FGF14 FGF18 FGFR3 FGFRL1 FGGY FHIT FHOD3 FIBCD1 FIGN FILIP1 FLI1 FLNB FLT3 FMN1 FMN2 FMNL2 FNDC3B FOCAD FOXK2 FOXN3 FOXO1 FOXP1 FOXP2 FPGT-TNNI3K FRAS1 FREM1 FRMD3 FRMD4A FRMD4B FRY FSHR FSTL4 FSTL5 FTO FUBP3 FUT8 FUT9 GABBR2 GABRB1 GABRB3 GABRG3 GADL1 GALC GALNT10 GALNT13 GALNT14 GALNT15 GALNT16 GALNT17 GALNT18 GALNT2 GALNTL6 GAP43 GAREM1 GAS7 GCK GCNT2 GFPT2 GFRA1 GHR GLCCI1 GLDN GLI2 GLI3 GLIS1 GLIS3 GLRA3 GMDS GNA12 GNAL GNAQ GNAS GNG7 GOLIM4 GPATCH2 GPC5 GPC6 GPHN GPM6A GPR158 GPSM1 GRB10 GRB2 GREB1 GREM2 GRIA1 GRIA4 GRID1 GRID2 GRIK2 GRIK4 GRIN2A GRIN2B GRIN3A GRIP1 GRK5 GRM4 GRM5 GRM7 GRM8 GSG1L GTF2I GTF2IRD1 GUCY1A2 HACD2 HDAC4 HDAC9 HECW1 HECW2 HHAT HHIP HIP1 HIVEP1 HIVEP2 HIVEP3 HLA-C HLCS HMCN1 HMGA2 HNF1B HNRNPLL HOMEZ HPN HPSE2 HRH1 HS3ST4 HS6ST1 HS6ST3 HTR4 HTRA1 HUNK ICA1 ID4 IGF1R IGF2 IGF2BP2 IGF2BP3 IGSF21 IMMP2L INPP4B INPP5A INPP5D INSC INSR IPCEF1 IQGAP2 IQSEC1 ISM1 ITGA9 ITGB8 ITGBL1 ITPR1 ITPR2 ITPR3 ITSN1 JAKMIP1 JARID2 JAZF1 JPH1 JPH3 KALRN KANK1 KANSL1 KAZN KBTBD2 KCNAB1 KCNB2 KCNC2 KCND2 KCND3 KCNH1 KCNH5 KCNIP1 KCNIP4 KCNJ6 KCNK12 KCNK2 KCNK5 KCNK9 KCNMA1 KCNN3 KCNQ1 KCNQ3 KCNQ5 KCTD1 KCTD5 KCTD8 KDM2B KDM4C KHDRBS2 KIAA1217 KIAA1328 KIF16B KIF1A KIF26B KIF6 KIRREL3 KIT KIZ KLF12 KLHL1 KLHL29 KLHL32 KSR2 L3MBTL3 L3MBTL4 LAMA2 LARGE1 LCOR LCORL LDAH LDB2 LDLRAD3 LDLRAD4 LEPR LGR5 LHCGR LHFPL2 LHPP LIMCH1 LIN28A LINGO2 LMF1 LMO7 LMX1B LNX1 LOXHD1 LOXL2 LPA LPAR1 LPP LRBA LRCH1 LRFN2 LRFN5 LRMDA LRP1 LRP1B LRP2 LRRC1 LRRC4C LRRC7 LRRK1 LRRTM1 LRRTM3 LRRTM4 LSAMP LTBP1 LTBP2 LUZP2 MACF1 MACROD2 MAD1L1 MAGI1 MAGI2 MAML2 MAML3 MAN1A1 MAP2K5 MAP2K6 MAP3K3 MAPK10 MAST4 MB21D2 MBD5 MBNL1 MBP MCC MCF2L2 MCPH1 MCTP1 MCTP2 MDGA2 ME3 MECOM MED13L MED27 MEF2C MEGF10 MEGF11 MEIS2 MEX3A MGAT4C MGMT MICAL2 MICAL3 MIPEP MIPOL1 MKLN1 MLIP MLLT1 MPP7 MPPED2 MSI2 MSRA MSRB3 MTHFD1L MTMR7 MTNR1B MTUS1 MTUS2 MUSK MYLK4 MYO10 MYO16 MYO18B MYO1D MYO1E MYO3A MYO3B MYO5B MYO9B MYOF MYRIP MYT1 MYT1L NAALADL2 NALCN NALF1 NAV1 NAV2 NAV3 NBAS NBEA NCALD NCAM1 NCAM2 NCK2 NCKAP5 NCOR2 NDST3 NEBL NEDD4 NEDD4L NEGR1 NEK6 NELL1 NELL2 NEURL1 NFATC1 NFATC2 NFIA NFIB NFIC NGEF NHEJ1 NIBAN1 NIPA2 NKAIN2 NKAIN3 NLGN1 NLN NOL4 NOS1AP NOS3 NOSTRIN NOX4 NPAS2 NPAS3 NPPC NPR3 NR3C2 NRCAM NRG1 NRG3 NRXN1 NRXN3 NTM NTN1 NTNG1 NTRK2 NTRK3 NUBPL NUP98 NXN NXPH1 NYAP2 OCA2 ODAD2 OLA1 OPCML OPRM1 OSBPL10 OTUD7A OXR1 P3H2 PACRG PACS1 PAFAH1B1 PAK5 PALLD PALM2AKAP2 PAMR1 PAPPA PAPPA2 PARD3 PARD3B PARVA PARVB PATJ PAX5 PAX9 PCDH15 PCDH7 PCDH9 PCGF5 PCLO PCNX2 PCSK2 PCSK5 PCSK6 PDE10A PDE11A PDE1A PDE1C PDE2A PDE3A PDE3B PDE4B PDE4D PDE4DIP PDE8A PDE8B PDE9A PDGFC PDGFD PDGFRA PDSS2 PDZD2 PDZRN3 PDZRN4 PEBP4 PELI2 PEPD PEX5L PGPEP1 PGS1 PHACTR1 PHACTR2 PHACTR3 PHF2 PHF21A PHF21B PID1 PIEZO1 PIEZO2 PIK3C2G PIK3R1 PIP4K2A PIP5K1B PITPNC1 PKD1L2 PKHD1 PKIB PKN2 PKNOX2 PKP4 PLAG1 PLCB1 PLCB4 PLCG2 PLCH1 PLCL1 PLCL2 PLD5 PLEKHA5 PLEKHA6 PLEKHA7 PLEKHG1 PLEKHH2 PLEKHM3 PLPP3 PLPPR1 PLXDC2 PLXNA4 POLG2 POU6F2 PPARG PPARGC1A PPFIA2 PPM1H PPP1R9A PPP2R2A PPP2R2B PPP2R2C PPP2R5C PPP3CA PRDM16 PRDM5 PRDM6 PREX1 PREX2 PRICKLE1 PRKAG2 PRKAR1B PRKCA PRKCB PRKCD PRKCE PRKCH PRKD1 PRKG1 PRKN PRLR PRR16 PRR5 PRR5L PRRX1 PRTFDC1 PRUNE2 PSD3 PSMA1 PTCH1 PTER PTH1R PTH2R PTHLH PTK2 PTK2B PTPN1 PTPN14 PTPRD PTPRE PTPRG PTPRK PTPRM PTPRN2 PTPRO PTPRR PTPRS PTPRT PXDN PXDNL QSOX2 QTMAN RAB11FIP4 RABGAP1L RAD51B RALGAPA1 RALGPS1 RALYL RANBP17 RAP1GAP2 RAPGEF4 RAPGEF5 RARB RASGRF1 RASGRF2 RASGRP1 RASGRP3 RASSF8 RBFOX1 RBFOX3 RBM19 RBM47 RBMS1 RBMS3 RBPMS RCAN1 RCAN2 RELN RERE RFLNA RFX2 RFX3 RGL1 RGS17 RGS6 RGS7 RIMBP2 RIMS1 RIMS2 RIN3 RIPOR2 RIT2 RNLS ROBO1 ROBO2 ROR2 RORA RORB RPH3A RPH3AL RPS6KA2 RPS6KA5 RPS9 RPTOR RSPO3 RSRC1 RSU1 RUNX1 RUNX3 RYR2 RYR3 SAMD12 SAMD3 SAMD4A SASH1 SAXO1 SBF2 SBNO2 SCAPER SCARB1 SCFD2 SCMH1 SCML4 SCN2A SCUBE1 SDC2 SDCCAG8 SDK1 SDK2 SEMA3A SEMA3E SEMA5A SEMA6D SERINC5 SERPINH1 SETBP1 SEZ6L SF3A2 SFMBT2 SGCD SGCG SGCZ SGIP1 SGK1 SGMS1 SH3GL2 SH3GL3 SH3PXD2A SH3RF1 SH3RF3 SH3TC2 SHANK2 SHC4 SHISA6 SHISA9 SHLD1 SHROOM3 SIPA1L3 SKAP1 SKAP2 SKI SKP2 SLC10A7 SLC12A1 SLC14A2 SLC22A23 SLC22A3 SLC23A2 SLC24A3 SLC24A4 SLC25A26 SLC25A37 SLC2A12 SLC2A9 SLC30A10 SLC30A8 SLC35F1 SLC37A1 SLC38A1 SLC38A2 SLC38A4 SLC38A9 SLC39A11 SLC44A5 SLC4A10 SLC4A4 SLC6A6 SLC7A2 SLC8A1 SLC9A9 SLC9C1 SLCO3A1 SLCO5A1 SLIT2 SLIT3 SLX4IP SMAD3 SMAD6 SMAD9 SMAP1 SMARCA2 SMCHD1 SMG6 SMOC1 SMOC2 SMYD3 SNAP91 SNCAIP SND1 SNTG1 SNTG2 SNX29 SOBP SORBS1 SORBS2 SORCS1 SORCS2 SORCS3 SOX5 SOX6 SPAG16 SPATA13 SPATA17 SPECC1 SPHKAP SPIN1 SPMIP2 SPOCK1 SPOCK3 SPON1 SPRED1 SPTLC3 SRBD1 SRGAP1 SRGAP3 SSBP2 SSBP3 ST18 ST3GAL4 ST6GAL1 ST6GALNAC3 ST8SIA1 STAG1 STARD13 STAU2 STC2 STK10 STK24 STK32B STK32C STK39 STON2 STPG2 STRADA STX8 STXBP5L STXBP6 SUCLG2 SUGCT SULF1 SULF2 SUMF1 SUPT3H SUSD1 SUZ12 SV2C SVIL SYN3 SYNDIG1 SYNE1 SYNE2 SYNE3 SYNPR SYT1 SYT14 SYT9 TACC2 TACR3 TAF4 TAFA1 TAFA2 TAFA5 TANC1 TANC2 TASP1 TBC1D1 TBC1D16 TBC1D22A TBC1D32 TBC1D4 TBC1D5 TBL1XR1 TBX15 TBXAS1 TC2N TCERG1L TCF12 TCF4 TCF7L2 TEAD1 TECRL TEKT5 TENM2 TENM3 TENM4 TET1 TFDP2 TGFB2 TGFBR3 THADA THRB THSD4 THSD7A THSD7B TIAM1 TIAM2 TLE1 TLE3 TLK2 TLL1 TLN2 TMC1 TMEFF2 TMEM108 TMEM117 TMEM131L TMEM132B TMEM132C TMEM132D TMEM135 TMEM163 TMEM178B TMEM232 TMTC1 TMTC2 TNC TNIK TNKS TNR TNRC18 TNS3 TOX TOX2 TP63 TPK1 TPRG1 TRAF3 TRAM2 TRAPPC9 TRDN TRHDE TRIO TRPC4 TRPM3 TRPS1 TSHZ2 TSNARE1 TSPAN5 TSPAN9 TTC13 TTC28 TTC39B TTC39C TTC7A TTC7B TTLL11 TTLL5 TTLL7 TULP4 TUSC3 TWIST2 UBE2E2 UBE3D UIMC1 ULK4 UMAD1 UNC13C UNC5C UNC5D UNC79 UPF2 USH2A USP10 USP34 USP49 USP6NL USP7 UST UTRN VAT1L VAV2 VAV3 VGLL4 VIT VPS13B VRK2 VSTM2L VTI1A VWA8 WDFY4 WDPCP WDR25 WDR7 WDR72 WLS WNT7B WWC1 WWC2 WWOX WWP2 WWTR1 XIRP2 XKR4 XRCC4 XXYLT1 XYLT1 ZBTB16 ZBTB20 ZBTB35 ZBTB38 ZBTB7C ZCCHC24 ZCCHC7 ZDHHC21 ZEB2 ZFAND3 ZFAT ZFHX3 ZFPM2 ZHX2 ZMAT4 ZMIZ1 ZNF280D ZNF365 ZNF385B ZNF385D ZNF407 ZNF423 ZNF462 ZNF516 ZNF521 ZNF536 ZNF608 ZNF618 ZNF664-RFLNA ZNF678 ZNF704 ZNF710 ZNF799 ZNF804B ZNF827 ZPLD1 ZSWIM6
Column: 41467_2021_27258_MOESM4_ESM.xlsx-Supplementary_Data_7-Unnamed_1
Caption: We derive a model that we call BayesRR-RC in Supplementary Note **1**  Supplementary Data 1-10

Genes (9): CRIM1 MYMK NFATC4 POU1F1 SAP130 SFRP1 SHH ZNF697 ZNF827
Column: 41467_2021_27258_MOESM4_ESM.xlsx-Supplementary_Data_8-Unnamed_1
Caption: We derive a model that we call BayesRR-RC in Supplementary Note **1**  Supplementary Data 1-10

Genes (1191): A4GALT AADAT ABCA13 ABCC4 ABHD5 ACAN ACKR3 ACO1 ACOT11 ACSL3 ACTBL2 ACTL7B ACTR3B ACTRT2 ADAM28 ADAM29 ADAMTS1 ADAMTS20 ADAMTS3 ADAMTS5 ADAMTSL1 ADCY8 ADCYAP1 ADGRB3 ADGRL2 ADGRL3 ADGRL4 ADRA1B ADRA2A ADRA2C AEBP2 AGAP1 AGBL1 AGMO AGR3 AGTPBP1 AHR AIPL1 AKAIN1 AKAP1 ALCAM ALDH1A2 ALDH1B1 ALG10 ALG10B ALKAL2 ALLC ALX4 ANGPT1 ANKFN1 ANKH ANKRD30A ANKRD50 ANKRD7 ANO1 ANO3 ANO5 ANXA1 ANXA10 ANXA2 AOAH APOB APP ARAP2 AREL1 ARG1 ARHGAP12 ARHGAP20 ARL4A ARL4C ARL6IP6 ARPP21 ARRDC4 ARSJ ASAP1 ASB13 ASB3 ASCL1 ASTN2 ATF7IP ATOH1 ATP11B ATP1B1 ATP23 ATP5MC3 ATPSCKMT ATXN7L3B AVPR1A B3GALT1 B3GALT5 BANF2 BARHL2 BCHE BCKDHB BCL11B BCL6 BDH1 BEND4 BIN1 BMAL1 BMP2 BMP5 BMP6 BMP7 BNC2 BOC BOD1 BPGM BRINP1 BRINP2 BRINP3 BTBD3 BUB3 BUD13 C11orf87 C12orf75 C16orf82 C17orf67 C1D C1orf87 C1orf94 C3orf38 C5orf15 C6orf118 C7orf25 C8orf48 C9orf72 CA10 CA8 CACNA1C CACNA2D1 CACNA2D3 CACUL1 CADM1 CADM2 CAND1 CARD11 CARTPT CASP12 CBLB CBLN1 CBLN2 CBLN4 CBX6 CCDC179 CCDC59 CCDC85A CCDC91 CCK CCNA1 CCND1 CCND2 CCNE1 CCNG1 CCNG2 CCNH CCSER1 CD82 CD83 CDC14C CDC42EP3 CDC5L CDC73 CDCA7 CDH11 CDH12 CDH13 CDH18 CDH19 CDH2 CDH20 CDH4 CDH6 CDH7 CDH8 CDH9 CDIN1 CDKAL1 CDKN3 CDON CEBPB CEP120 CEP135 CEP162 CFAP20DC CHCHD7 CHD9 CHL1 CHRM2 CHRM3 CHST11 CHSY3 CLDN23 CLEC14A CLIC4 CLIC5 CLNK CLVS1 CLXN CNBD1 CNR1 CNTLN CNTN3 CNTN4 CNTN5 CNTN6 CNTNAP4 CNTNAP5 COG6 COL11A1 COL22A1 COL4A1 COL6A3 CORO2B COX18 COX6B1 COXFA4 CPEB4 CPS1 CPSF6 CRADD CRB2 CRBN CRISPLD1 CRISPLD2 CRPPA CSMD1 CSMD3 CSNK1G3 CTAGE1 CTBP2 CTNNA2 CTNNA3 CTNNB1 CTNND2 CTSO CWC15 CWC22 CXCL12 CXXC4 CXXC5 CYLC2 CYLD CYP26A1 CYP26B1 CYRIA CYYR1 DAAM1 DACH1 DACT2 DAPK1 DCAF4L2 DCBLD2 DCC DCHS2 DCLK3 DCN DDHD1 DDIT4L DDX18 DEFB112 DGKB DHRS2 DIAPH3 DICER1 DKK2 DKK3 DLGAP1 DLK1 DLX2 DMAC1 DMRT2 DMRTA1 DNAH5 DOCK1 DOCK10 DOK5 DPP10 DPP6 DPY19L2 DRAM1 DRD1 DSC3 DSCAM DSEL DTHD1 DTWD2 DUSP10 DUSP4 DUSP6 DYNC2H1 DYNLRB2 DYSF E2F3 E2F7 EDIL3 EDN1 EDNRA EFEMP1 EFNA5 EGLN3 EIF3H ELAC2 ELAVL2 EMB EMX2 EN1 EOMES EPHA3 EPHA4 EPHA7 EPHB1 EPHB3 EPS8L3 ERBB4 ERBIN ESM1 ESRRB ESRRG ETAA1 ETS1 EXT1 EYA1 EZH2 FAM170A FAM181B FAM204A FAM241A FAM241B FAR1 FAR2 FARS2 FAT1 FAT3 FAT4 FBN1 FBN2 FBXO15 FBXO33 FBXW11 FCRL5 FERMT1 FGD2 FGF10 FGF12 FGF18 FGF20 FGF3 FGF5 FGFR2 FHIT FIGN FLRT2 FOXB1 FOXB2 FOXD2 FOXF2 FOXK1 FOXP1 FOXP2 FOXQ1 FRK FRS2 FSCB FSHR FSIP2 FST FSTL4 FSTL5 FTMT FTO FUT8 FUT9 FZD1 G2E3 GABRB2 GABRB3 GABRG2 GABRG3 GADD45G GADL1 GALC GALNT10 GALNT17 GALNT18 GALNTL6 GALR1 GAP43 GAS1 GBE1 GCFC2 GCLC GDF10 GFRA2 GHITM GHR GHSR GIP GJA1 GJB5 GLI2 GLI3 GLIS2 GLIS3 GLRX3 GLS GNPDA2 GP2 GPAM GPC1 GPC6 GPD2 GPM6A GPR12 GPR139 GPR26 GPRIN3 GRAMD2B GRB14 GRIA1 GRIK2 GRIK3 GRIN2A GRIN2B GRIN3A GRIP1 GRM3 GRM4 GRM7 GRM8 GRP GRXCR1 GSC GSDMC GSE1 GSX1 GUCY1A2 GULP1 GYPA GYPC HABP2 HACE1 HAPSTR1 HAS2 HCN1 HDAC11 HDAC9 HDGFL1 HEMK2 HES1 HHEX HINT1 HIVEP1 HLF HLX HMG20B HMHB1 HNF4G HNMT HNRNPA3 HPCAL1 HS3ST1 HS3ST3A1 HS3ST3B1 HS3ST4 HS6ST1 HSF2 HTR1A HTR1B HTR1E HTR2A IBTK ICE1 ICOS ID2 IFTAP IGF1 IGF1R IGF2BP2 IGFBP1 IGFBP2 IGFBP3 IGFBP5 IGSF21 IL15 IL7 IMMP2L IMPG1 INHBA INO80C INPP4B INS-IGF2 INTU IPMK IPO11 IPO5 IPO8 IQSEC1 IRAK1BP1 IRF8 IRS2 IRX1 IRX2 IRX3 IRX4 IRX5 IRX6 ISG20 ISL1 ISX ITGB8 ITPR2 IYD IZUMO3 JADE1 JAG1 JARID2 JCAD KATNAL1 KAZN KBTBD8 KCNA4 KCNB2 KCND2 KCNE2 KCNE4 KCNG1 KCNH5 KCNH7 KCNJ12 KCNJ2 KCNJ3 KCNK1 KCNK2 KCNK5 KCNK9 KCNT2 KCNU1 KCNV1 KCTD12 KCTD15 KCTD16 KCTD8 KDM4C KHDRBS2 KIAA0232 KIF16B KIF26A KIF2B KIF4B KIT KLF12 KLF14 KLF2 KLF4 KLF5 KLF6 KLHL1 KLHL42 KYNU LARGE1 LBH LCORL LDB2 LDLR LGSN LHX5 LHX9 LIG4 LINGO1 LINGO2 LMBRD1 LMNTD1 LMO1 LMO3 LMX1A LNPK LPAR1 LRATD2 LRFN5 LRIG1 LRMDA LRP1B LRRC28 LRRC30 LRRC38 LRRC3B LRRC4C LRRC7 LRRIQ3 LRRK1 LRRTM4 LSM14A LURAP1L LUZP2 LYPLAL1 LYZL1 LYZL4 MACC1 MAD2L1 MAF MAFB MAGI1 MANEA MAP10 MAP1B MAP2 MAP3K1 MAP3K4 MAP3K7 MARCKS MAST4 MAT2B MATN1 MBD2 MBL2 MBOAT1 MC3R MC4R MCTP2 MED13L MED30 MEIS1 MEIS2 MEOX2 METTL15 METTL4 MEX3B MFGE8 MGAT4C MGMT MICALL2 MINDY3 MKX MLLT3 MMD MME MMP16 MMP2 MN1 MON1B MOXD1 MPDZ MPP7 MROH5 MRPS30 MSC MSI2 MSR1 MSX1 MSX2 MTRR MYCN MYEOV MYH7 MYLIP MYO10 MYO16 MYOF MYT1L NAALADL2 NABP1 NACA2 NAF1 NALF1 NAT2 NAV3 NBAS NCAM2 NCK2 NCOR2 NCR2 NDN NDST3 NDST4 NDUFV2 NECTIN1 NEDD4L NEGR1 NELL1 NETO1 NEUROD6 NFATC2 NGF NINJ2 NKAIN3 NLGN1 NOCT NOG NOVA1 NOX3 NPBWR1 NPR3 NPTX2 NPY NPY2R NR2F2 NR5A2 NRBF2 NRG3 NRIP1 NRN1 NRP1 NRSN1 NRXN1 NRXN3 NSG2 NSUN3 NT5C1B-RDH14 NTF3 NTM NTMT2 NTRK2 NUAK1 NUDT12 NUP210 NUP35 NXPH1 OCA2 ODF1 OLA1 OLFM1 OLFM3 OLFM4 OLIG3 ONECUT1 OPRK1 OPRM1 OPTC OR4A47 OSR1 OSTN OTOL1 OTOR OTOS OTUD1 P2RY1 PABPC1 PABPC4L PALMD PARD3 PARD3B PARP11 PARP8 PAX2 PAX9 PBX1 PBX3 PCBD1 PCDH15 PCDH18 PCDH20 PCDH7 PCDH8 PCDH9 PCED1B PCLO PCNX1 PCSK1 PCSK2 PDCD6IP PDE1C PDE3A PDGFC PDGFD PDGFRA PDHA2 PDIA4 PDZRN3 PDZRN4 PEBP4 PELO PEX2 PFKP PHLDA1 PID1 PIEZO2 PIK3C3 PIK3R1 PIM1 PIRT PITX2 PJA2 PKHD1 PKIA PKP2 PLA2G4A PLD5 PLEKHA5 PLEKHG1 PLG PLOD2 PLPP3 PLPP4 PLSCR5 PLXDC2 PLXNA2 PMAIP1 PNOC PODXL POLD3 POLR1F POM121L12 POTEA POU1F1 POU3F2 PPARGC1A PPFIA2 PPP1R14C PPP1R3A PPP2R5A PRAG1 PRDM1 PRDM13 PRDM14 PRDM2 PRDM5 PRDM9 PRELID2 PREP PRICKLE1 PRKD1 PRKG2 PRMT6 PROX1 PRR16 PSAT1 PSD3 PTCH1 PTCHD4 PTEN PTER PTHLH PTPN1 PTPRD PTPRG PTPRK PTPRM PTPRU PTS PXDC1 PXDNL QRFPR RAB11FIP2 RAB18 RAB28 RAB38 RAB4A RAD23B RAI14 RALYL RAMP3 RAP2A RAPGEF2 RAPGEF5 RASEF RASGEF1B RASSF9 RBBP6 RBFOX1 RBM19 RBM43 RBMS1 RBMS3 RBPJ RDH14 REEP3 REG3G RERGL RFC3 RFPL4B RFX3 RGMA RGS17 RGS18 RGS7BP RGS9 RHOB RIBC2 RIMKLB RIMS1 RIOK2 RIPK2 RNF144A RNGTT RNLS ROBO1 ROBO2 RORB RP1 RPAP3 RPL38 RPRM RPS10-NUDT3 RPUSD4 RRAGC RREB1 RSL24D1 RSPO2 RTN4RL1 RTP4 RUNX1T1 RUNX2 RUNX3 RXRA RYBP SALL1 SALL3 SALL4 SAMD9 SASH1 SATB1 SATB2 SAXO6 SCARB1 SCMH1 SDC1 SDK1 SEC16B SEC61G SEMA3A SEMA3C SEMA3D SEMA3E SEMA6A SEMA6D SFMBT2 SFRP1 SFRP2 SFSWAP SGCD SGCG SGCZ SH2D4B SH3BP4 SH3GL2 SHB SHISA9 SHISAL1 SI SIK1 SIPA1L2 SIX2 SLC16A7 SLC17A6 SLC1A3 SLC24A3 SLC27A6 SLC28A3 SLC30A10 SLC34A2 SLC38A2 SLC38A4 SLC39A10 SLC39A8 SLC45A4 SLC6A15 SLC6A6 SLC8A1 SLCO3A1 SLCO4C1 SLIT2 SLITRK1 SLITRK5 SLITRK6 SMAD7 SMARCA2 SMARCAD1 SMC2 SMIM20 SMIM21 SMIM30 SMOC2 SNCA SNTB1 SNTG1 SNX13 SNX16 SNX18 SNX19 SOCS2 SOCS5 SOCS6 SORCS1 SORCS3 SORL1 SOST SOX1 SOX11 SOX17 SOX5 SOX6 SP3 SP4 SPAAR SPAG17 SPATA31C2 SPATS1 SPHKAP SPMIP3 SPOCK1 SPOCK3 SPRY1 SPRY2 SPRY4 SPSB1 SPTLC3 SPTSSA SQOR SRRM4 SSBP3 SST SSTR2 ST3GAL1 ST6GAL2 ST6GALNAC3 ST8SIA4 STAC STARD3NL STC1 STC2 STIM2 STK31 STK39 STMN2 STMN4 STMND1 STT3B STXBP6 SUCLA2 SUDS3 SUGCT SULF1 SUMF1 SUSD5 SYNDIG1 SYT10 SYT16 SYT4 TACR1 TACR3 TAF1B TAFA2 TAFA5 TANK TBC1D22A TBC1D32 TBL1XR1 TBX15 TBX18 TBX3 TBX4 TBXT TCERG1L TCF7L2 TCIM TECRL TENM2 TENM4 TENT5A TET2 TEX29 TEX44 TFAP2B TFAP2C TFAP2D TFPI TGFB2 TGFBR2 THSD7A THSD7B TLE1 TLE4 TLR4 TMC3 TMCO5A TMED7-TICAM2 TMEFF2 TMEM106B TMEM114 TMEM130 TMEM132C TMEM135 TMEM161B TMEM17 TMEM174 TMEM18 TMEM196 TMEM212 TMEM215 TMEM232 TMEM270 TMTC1 TMTC2 TMX3 TNFRSF21 TNFSF13B TNKS TNS3 TOM1L1 TP63 TPK1 TPM1 TPRG1 TRABD2B TRAM1L1 TRHDE TRIB2 TRIM29 TRIM48 TRIML1 TRPC6 TRPS1 TSC22D2 TSHZ2 TSHZ3 TSN TSPYL5 TTC7B TUSC1 TUSC3 TUT7 TYRP1 UACA UBE2E2 UBE2U UBE3D UGT8 UNC13C UNC5B UNC5D UNCX URI1 USP12 USP25 USP3 UTRN VAPA VEGFA VEGFC VGLL2 VGLL3 VRK1 VWC2 WDR72 WNT4 WNT5A WNT9A WSCD1 WSCD2 WWOX XIRP2 XKR4 XRCC2 XXYLT1 XYLT1 YEATS4 YTHDC2 YWHAQ ZBBX ZBTB18 ZBTB26 ZBTB40 ZC3H15 ZCCHC2 ZCCHC24 ZDHHC21 ZDHHC7 ZFAT ZFP36L2 ZFP42 ZFP64 ZFPM2 ZHX2 ZIC1 ZKSCAN2 ZMAT4 ZNF217 ZNF326 ZNF366 ZNF385D ZNF438 ZNF469 ZNF521 ZNF536 ZNF608 ZNF648 ZNF804A ZNF804B ZPLD1 ZWINT
Column: 41467_2021_27258_MOESM4_ESM.xlsx-Supplementary_Data_9-Unnamed_1
Caption: We derive a model that we call BayesRR-RC in Supplementary Note **1**  Supplementary Data 1-10

Genes (290): ABCA6 ABCC1 ABCC6 ABHD15 ACAN ACSL3 ADAM28 ADAMTS1 ADAMTS10 ADAMTS17 ADAMTS3 ADAMTS6 ADAMTS8 ADAMTSL4 ADH1B AGAP1 AK3 AKT1 AMOTL1 ANAPC4 ANAPC5 ANGPTL4 AREL1 ARHGEF28 ARHGEF40 ARRDC4 ATAD5 AXIN1 AXIN2 B4GALNT3 BCL6 BMP6 BRAT1 C1QTNF8 CCDC6 CCN1 CCND1 CCND2 CCND3 CCPG1 CDC42EP3 CDK6 CDKN1B CEP120 CERK CHAD CHCHD7 CHD2 CHD8 CHPF2 CHSY1 CNOT4 COL16A1 COLGALT2 COX6B1 CPT1A CREB5 CRIM1 CTIF CXXC1 CYFIP1 CYP26A1 CYTL1 DAP DDX47 DHX15 DICER1 DIPK1A DISP1 DKK1 DLC1 DNAJB4 DOT1L DPEP1 DRAM1 DUSP16 E2F7 ECE2 EED EFEMP1 ENPP2 ERBIN ESR1 EZH2 FAM111A FBLN1 FBLN7 FBN1 FBN2 FBXL14 FBXL19 FBXW11 FFAR4 FGF18 FGF6 FGFR3 FGFR4 FGFRL1 FHOD3 FIBIN FILIP1 FLNB FNDC3B FOXK2 FOXM1 FOXP2 FRZB FZD5 GAB1 GCKR GDF5 GH1 GHR GLS GLT8D2 GNAS GPR151 GRK6 GRM4 GSX1 GTF2B H1-10 HDHD5 HHIP HIVEP2 HMGA2 HNF1A HNF4A ID4 IGF1R IGF2BP3 IGFBP3 IL11 IL11RA INO80 INSM1 INSR ISG20 ITPK1 JAKMIP1 JARID2 KCNQ1 KIAA1614 KLF10 KLLN L3MBTL3 LECT2 LGR5 LIN28A LPP LRP1 LRP10 LRRC8A LRRC8C LRRK1 LTBP4 MAD2L1BP MAP3K3 MATN3 MBD6 MECOM MEX3A MFGE8 MKX MMP14 MRC2 MTMR11 MTNR1B NAV1 NCOR2 NFATC4 NIBAN1 NKX3-2 NOG NOS3 NOX4 NSD2 PAM PANK4 PAPPA2 PARP11 PATJ PAX2 PAX9 PCSK5 PCSK6 PCSK9 PDE10A PDE11A PDE3A PDLIM2 PHACTR1 PHC3 PIEZO1 PLAG1 PLEKHH2 PLVAP PML POFUT3 POLD3 POLG2 POU1F1 PPARA PRIM1 PRTFDC1 PTCH1 PTH1R PTHLH PTPN13 QSOX2 RAB21 RALGPS1 RANBP3 RAPGEF3 RAPGEF5 REEP5 RLF RPL5 RPS10-NUDT3 RREB1 RYBP SALL1 SAMD9 SAP130 SCAF1 SCARF2 SCMH1 SERPINA1 SHANK2 SHH SIM2 SIX6 SLC1A5 SLC25A25 SLC38A2 SLC39A8 SLC8A3 SMAD3 SMG7 SMOC2 SNU13 SNX8 SORBS2 SPIN1 SPRING1 SRRM2 ST3GAL4 SUZ12 SYT3 TAF4 TBX15 TET1 TET2 TGFB2 TGFB3 THBS3 TMEM131L TNPO1 TOMM40 TP53 TRAF3 TRIM40 TRIM41 TTN TUT7 TXLNA UBE2Q1 UBTD2 UGGT2 UIMC1 USP49 WDR25 WNT10B WWC2 WWOX ZBTB26 ZBTB49 ZBTB7C ZC3H4 ZC3HC1 ZDHHC7 ZFAT ZFHX4 ZHX3 ZNF143 ZNF471 ZNF484 ZNF628 ZNF697 ZNF827
Column: 41467_2021_27258_MOESM4_ESM.xlsx-Supplementary_Data_10-Unnamed_9
Caption: We derive a model that we call BayesRR-RC in Supplementary Note **1**  Supplementary Data 1-10

Paper: PMC8633298
